Paper: PMC10988322
Source: Rummagene, which extracts columns of genes from supplementary tables. Genes are given as human symbols even where the study used another organism, and not in the table's order.

Column: jcav15p2866s2.xlsx-Supplementary_table_2-GOBP_NEUTROPHIL_HOMEOSTASIS
Genes (20): ANXA1, AXL, BTK, CSF1, CXCR2, GCNT4, HCAR2, HMGB1, IL6, ITPKB, JAM3, MERTK, MPL, MTHFD1, PDE4B, PIK3CB, PIK3CD, SH2B3, SLC7A11, XKR8

Column: jcav15p2866s2.xlsx-Supplementary_table_2-GOBP_NEUTROPHIL_ACTIVATION_INVOLVED_IN_IMMUNE_RESPONSE
Genes (21): ANXA3, BCR, CD177, DNASE1, DNASE1L3, FCER1G, ITGAM, ITGB2, LILRA2, MYD88, PRAM1, PTAFR, SCNN1B, SPI1, STXBP2, STXBP3, SYK, TYROBP, VAMP2, VAMP7, VAMP8

Column: jcav15p2866s2.xlsx-Supplementary_table_2-GOBP_NEUTROPHIL_MEDIATED_IMMUNITY
Genes (37): ACE, ADAM17, ANXA3, ARG1, AZU1, BCR, CARD9, CD177, CTSG, CXCL6, DNASE1, DNASE1L3, ELANE, F2, F2RL1, IL6, IRAK4, ITGAM, ITGB2, JAGN1, KMT2E, MYD88, NLRP6, PLA2G1B, PRAM1, PTAFR, SCNN1B, SPI1, STXBP2, STXBP3, SYK, TREM1, TUSC2, VAMP2, VAMP7, VAMP8, WDR1

Column: jcav15p2866s2.xlsx-Supplementary_table_2-GOBP_NEUTROPHIL_DIFFERENTIATION
Genes (10): BAP1, CSF2, DHRS7B, EVI2B, FASN, INPP5D, JAGN1, LBR, LEF1, TRIB1

Column: jcav15p2866s2.xlsx-Supplementary_table_2-GOBP_NEUTROPHIL_CHEMOTAXIS
Genes (104): BSG, BST1, C1QBP, C3AR1, C5AR1, C5AR2, CAMK1D, CCL1, CCL11, CCL13, CCL14, CCL15, CCL16, CCL17, CCL18, CCL19, CCL2, CCL20, CCL21, CCL22, CCL23, CCL24, CCL25, CCL26, CCL3, CCL3L1, CCL3L3, CCL4, CCL5, CCL7, CCL8, CCR7, CD300H, CD74, CKLF, CSF3R, CX3CL1, CXADR, CXCL1, CXCL10, CXCL11, CXCL13, CXCL2, CXCL3, CXCL5, CXCL6, CXCL8, CXCL9, CXCR1, CXCR2, DAPK2, DNM1L, DPP4, EDN1, EDN2, EDN3, FCER1G, GBF1, IL1B, IL23A, ITGA1, ITGA9, ITGB2, JAM3, JAML, LBP, LGALS3, MCU, MDK, MOSPD2, MPP1, NCKAP1L, NOD2, PDE4B, PF4, PF4V1, PIK3CD, PIK3CG, PIKFYVE, PIP5K1C, PLA2G1B, PPBP, PPIA, PPIB, PREX1, RAC1, RAC2, RIPOR2, S100A12, S100A8, S100A9, SAA1, SLIT2, SRP54, SYK, TGFB2, THBS4, TIRAP, TNFAIP6, TREM1, VAV1, VAV3, XCL1, XCL2

Column: jcav15p2866s2.xlsx-Supplementary_table_2-GOBP_NEUTROPHIL_DEGRANULATION
Genes (14): ANXA3, BCR, CD177, ITGAM, ITGB2, PRAM1, PTAFR, SPI1, STXBP2, STXBP3, SYK, VAMP2, VAMP7, VAMP8

Column: jcav15p2866s2.xlsx-Supplementary_table_2-GOBP_NEUTROPHIL_EXTRAVASATION
Genes (15): ADAM8, CD177, CD99, CD99L2, FUT7, IL1R1, JAML, MDK, OLFM4, PECAM1, PIK3CD, PIK3CG, PRTN3, RIPOR2, XG

Column: jcav15p2866s2.xlsx-Supplementary_table_2-GOBP_NEUTROPHIL_MIGRATION
Genes (129): ADAM8, BSG, BST1, C1QBP, C3AR1, C5AR1, C5AR2, CAMK1D, CCL1, CCL11, CCL13, CCL14, CCL15, CCL16, CCL17, CCL18, CCL19, CCL2, CCL20, CCL21, CCL22, CCL23, CCL24, CCL25, CCL26, CCL3, CCL3L1, CCL3L3, CCL4, CCL5, CCL7, CCL8, CCR7, CD177, CD300H, CD74, CD99, CD99L2, CKLF, CSF3R, CX3CL1, CXADR, CXCL1, CXCL10, CXCL11, CXCL13, CXCL2, CXCL3, CXCL5, CXCL6, CXCL8, CXCL9, CXCR1, CXCR2, DAPK2, DNM1L, DPP4, EDN1, EDN2, EDN3, EMP2, FCER1G, FUT4, FUT7, GBF1, GP2, IL1A, IL1B, IL1R1, IL23A, IRAK4, ITGA1, ITGA9, ITGB2, JAGN1, JAM3, JAML, LBP, LGALS3, MCOLN2, MCU, MDK, MOSPD2, MPP1, MYD88, NCKAP1L, NOD2, OLFM4, PDE4B, PECAM1, PF4, PF4V1, PIK3CD, PIK3CG, PIKFYVE, PIP5K1C, PLA2G1B, PPBP, PPIA, PPIB, PREX1, PRTN3, RAC1, RAC2, RHOG, RHOH, RIPOR2, S100A12, S100A8, S100A9, SAA1, SELENOK, SLAMF8, SLIT2, SRP54, SYK, TGFB2, THBS4, TIRAP, TNFAIP6, TREM1, UMOD, UMODL1, VAV1, VAV3, WDR1, XCL1, XCL2, XG

Column: jcav15p2866s2.xlsx-Supplementary_table_2-ID
Genes (182): ACE, ADAM17, ADAM8, ANXA1, ANXA3, ARG1, AXL, AZU1, BAP1, BCR, BSG, BST1, BTK, C1QBP, C3AR1, C5AR1, C5AR2, CAMK1D, CARD9, CCL1, CCL11, CCL13, CCL14, CCL15, CCL16, CCL17, CCL18, CCL19, CCL2, CCL20, CCL21, CCL22, CCL23, CCL24, CCL25, CCL26, CCL3, CCL3L1, CCL3L3, CCL4, CCL5, CCL7, CCL8, CCR7, CD177, CD300H, CD74, CD99, CD99L2, CKLF, CSF1, CSF2, CSF3R, CTSG, CX3CL1, CXADR, CXCL1, CXCL10, CXCL11, CXCL13, CXCL2, CXCL3, CXCL5, CXCL6, CXCL8, CXCL9, CXCR1, CXCR2, DAPK2, DHRS7B, DNASE1, DNASE1L3, DNM1L, DPP4, EDN1, EDN2, EDN3, ELANE, EMP2, EVI2B, F2, F2RL1, FASN, FCER1G, FUT4, FUT7, GBF1, GCNT4, GP2, HCAR2, HMGB1, IL1A, IL1B, IL1R1, IL23A, IL6, INPP5D, IRAK4, ITGA1, ITGA9, ITGAM, ITGB2, ITPKB, JAGN1, JAM3, JAML, KMT2E, LBP, LBR, LEF1, LGALS3, LILRA2, MCOLN2, MCU, MDK, MERTK, MOSPD2, MPL, MPP1, MTHFD1, MYD88, NCKAP1L, NLRP6, NOD2, OLFM4, PDE4B, PECAM1, PF4, PF4V1, PIK3CB, PIK3CD, PIK3CG, PIKFYVE, PIP5K1C, PLA2G1B, PPBP, PPIA, PPIB, PRAM1, PREX1, PRTN3, PTAFR, RAC1, RAC2, RHOG, RHOH, RIPOR2, S100A12, S100A8, S100A9, SAA1, SCNN1B, SELENOK, SH2B3, SLAMF8, SLC7A11, SLIT2, SPI1, SRP54, STXBP2, STXBP3, SYK, TGFB2, THBS4, TIRAP, TNFAIP6, TREM1, TRIB1, TUSC2, TYROBP, UMOD, UMODL1, VAMP2, VAMP7, VAMP8, VAV1, VAV3, WDR1, XCL1, XCL2, XG, XKR8

Column: jcav15p2866s2.xlsx-Supplementary_table_3-ID
Genes (169): ACE, ADAM17, ADAM8, ANXA1, ANXA3, ARG1, AXL, AZU1, BAP1, BCR, BSG, BST1, BTK, C1QBP, C3AR1, C5AR1, C5AR2, CAMK1D, CCL1, CCL11, CCL13, CCL16, CCL17, CCL18, CCL19, CCL2, CCL20, CCL21, CCL22, CCL23, CCL24, CCL25, CCL26, CCL4, CCL5, CCL7, CCL8, CCR7, CD177, CD74, CD99, CD99L2, CKLF, CSF1, CSF2, CSF3R, CTSG, CX3CL1, CXADR, CXCL1, CXCL10, CXCL11, CXCL13, CXCL2, CXCL3, CXCL5, CXCL6, CXCL8, CXCL9, CXCR1, CXCR2, DAPK2, DHRS7B, DNASE1, DNASE1L3, DNM1L, DPP4, EDN1, EDN2, EDN3, ELANE, EMP2, EVI2B, F2, F2RL1, FASN, FCER1G, FUT4, FUT7, GBF1, GCNT4, GP2, HMGB1, IL1A, IL1B, IL1R1, IL23A, IL6, INPP5D, IRAK4, ITGA1, ITGA9, ITGAM, ITGB2, ITPKB, JAGN1, JAM3, KMT2E, LBP, LBR, LEF1, LGALS3, LILRA2, MCOLN2, MCU, MDK, MERTK, MOSPD2, MPL, MPP1, MTHFD1, MYD88, NCKAP1L, NLRP6, NOD2, OLFM4, PDE4B, PECAM1, PF4, PF4V1, PIK3CB, PIK3CD, PIK3CG, PIKFYVE, PIP5K1C, PLA2G1B, PPBP, PPIA, PPIB, PRAM1, PREX1, PRTN3, PTAFR, RAC1, RAC2, RHOG, RHOH, S100A12, S100A8, S100A9, SCNN1B, SH2B3, SLAMF8, SLC7A11, SLIT2, SPI1, SRP54, STXBP2, STXBP3, SYK, TGFB2, THBS4, TIRAP, TNFAIP6, TREM1, TRIB1, TUSC2, TYROBP, UMOD, UMODL1, VAMP2, VAMP7, VAMP8, VAV1, VAV3, WDR1, XCL1, XG, XKR8

Column: jcav15p2866s2.xlsx-Supplementary_table_4-ID
Genes (109): AIM2, APOC1, APOE, BCL2A1, BST2, C1QA, C1QB, C1QC, C3, CALHM6, CCL18, CCL2, CCL4, CCL5, CCL8, CD163, CD2, CD69, CD74, CD8A, CEL, CMPK2, COL10A1, CSF2RB, CTHRC1, CXCL10, CXCL11, CXCL13, CXCL14, CXCL8, CXCL9, DEFA6, DPEP1, EVI2A, EVI2B, FABP1, FCER1G, FCGR3B, FGL2, FPR3, GBP1, GBP2, GBP4, GBP5, GNLY, GPNMB, GPR15LG, GREM1, GZMA, GZMH, HLA-DMA, HLA-DMB, HLA-DPA1, HLA-DPB1, HLA-DQA1, HLA-DQB1, HLA-DRA, HMGCS2, IDO1, IFI16, IFI44, IFI44L, IFI6, IFIT1, IFIT3, ITGB2, KRT23, LAPTM5, LEFTY1, LY96, LYZ, MAFB, MEP1A, MMP1, MMP12, MNDA, MRC1, MS4A4A, MUC12, MX1, NCF2, NKG7, OAS2, OLFM4, PLA2G7, PLAAT4, PLEK, PSMB9, PTPRC, QPRT, RSAD2, SAMD9L, SERPING1, SFRP2, SLAMF8, SLC26A3, SPINK1, SPP1, SRGN, STAT1, SULF1, THBS2, TNFAIP6, TNFSF13B, TRIM22, TYROBP, UBE2L6, VSIG4, WARS1
